Paper: PMC11834117
Gene lists read by software from the paper's tables and supplementary files (Rummagene). Names were converted to human gene symbols, whatever the organism studied; row order is not kept.

Column: mmc1.docx-0-Gene
Genes (16): ANGPT1 ANGPT2 CD68 CD86 CDK1 CDK2 CXCL2 CXCL5 FABP4 IL15 IL6 MMP1 MMP12 MMP3 PDGFA VEGFA
